Paper: PMC9708595 (part 18 of 25)
Source: Rummagene, which extracts columns of genes from supplementary tables. Genes are given as human symbols even where the study used another organism, and not in the table's order.

Column: 41380_2022_1621_MOESM2_ESM.xlsx-S1-gene_sets-Radial_glia_like_cells
Caption: All **1**  Supplementary tables
Genes (1595): MEGF10, DBX2, RFC4, BMP1, ADGRA3, EMP2, COL23A1, FAM228A, MYH2, BARD1, HIF3A, CREB5, MAGT1, MUC5AC, ZBED3, SOX3, USP49, USP43, HELT, CABYR, ZBTB3, TCF12, LIX1L, CKS2, PNMA5, GRXCR2, SPTSSA, CA8, PRDM16, CPT1A, ASF1B, NEDD9, ATAD5, NIM1K, DHRS7C, CLEC4F, TROAP, VWA3A, CENPP, TRIL, H3C7, SERINC2, CIMAP1C, MYO7B, NFIB, SPDL1, A4GALT, EPGN, MT-CO3, NUP93, PIERCE1, GLIPR2, MT-ND2, EPHB3, RBPJL, BAZ1A, PPEF2, AQP5, OBSCN, KRT40, NME6, CFAP161, PSAPL1, ANGPT1, TPX2, SEC22B, ABCD3, DECR1, RNLS, HYAL3, PIERCE2, CCDC73, CRELD2, CHD7, PHEX, PCDHGB7, ITGA2, TEX9, CENPK, CPZ, MKRN2OS, COL5A2, FGFRL1, GYS2, NOX4, ZCWPW1, MAMDC2, PPIH, DDAH2, RBP1, FAM111A, NCKAP5, GCAT, MORN1, TGM5, CFAP157, PHGDH, MYO10, KLHL5, RAD51AP1, PDIA6, TTC12, C8orf48, MID1, MRE11, FSTL1, EYA4, CYP4V2, BLM, DAG1, TJP2, CFAP77, FMO1, BCL7C, MGMT, CDH2, HAT1, MTFR1, ACSS3, APCDD1, G6PC2, NPL, ADCYAP1R1, CHSY1, H2AC8, LZIC, YES1, H2BC3, NTN4, COL27A1, MBNL3, ACADL, NPAS3, PSMC3IP, FFAR2, EFNB1, DIPK2A, RHBDF1, CENPA, MCIDAS, CIMIP5, NASP, MCM7, ADGRG3, EXOSC8, EEF2KMT, MICAL1, SLC12A4, POU4F2, RPS12, HMGN1, GNAI2, PIGR, FAM181B, ELF4, ARMC3, MAD2L1, OTX1, TNC, TTK, SLC12A7, GAS1, B3GNT5, EPHB4, CFAP107, SACK1G, RP1, A2M, CXCR4, IRX2, RBPMS2, UBE2T, PGPEP1, RMP64, NUDT21, CTH, EMP1, ISL2, TICRR, KIF4A, C4orf46, CIMAP3, IFT43, PREX1, SLC27A1, CBX1, GARIN1A, E2F5, FIGNL1, RBL1, DNAH2, SULF1, FOXA2, C12orf42, NSL1, PRIM1, KCNK5, CHST3, RPL18, CES4A, CYB5D1, ORMDL2, ITGB8, LHCGR, CALU, FHAD1, ZBTB12, HYLS1, PTK7, C1QTNF6, SACK1D, VIM, CD63, THSD4, FUT7, PAPPA2, FNDC3B, POLE2, KIF20A, KIAA0586, TNS4, MORN3, PKMYT1, FGFR3, AMOT, NCAPG, CCDC190, TCAF2, CKAP2, ADAMTS12, ARSK, ERI1, OR51B2, TSPAN12, KIF22, CHTF18, ALDH1L1, RNASEH2B, TAGLN2, RGMA, C5orf47, P2RX6, MLPH, FNDC11, BTBD17, CDKN3, AFP, CDC42EP2, PLOD2, TCF7L1, PTTG1, ARHGAP19, HAUS1, EPPK1, TTLL9, DNAAF2, CNGB3, RFC5, H2AZ2, METRNL, NCAN, HROB, OR52N4, RPS27L, NUP37, LRRC1, DHRS3, SNRNP40, DPPA4, HNRNPF, GINS2, HMGB4, PLXNB1, GALNT2, BAK1, FADS2, CDCA5, CYP26C1, CCND1, CNOT6, HIRIP3, STIL, AOC2, RNF182, H2AC14, GAS2L2, FOLR1, REEP4, TFAP4, TGM6, FANCA, ZAR1L, RBM38, SYCE2, DDR1, CENPN, FZD3, PTGFRN, ZNF184, LXN, ITPRIP, KIF14, NUF2, GCNT3, CAND2, ZMYND15, DNAJB7, DDX39A, LBR, KIF12, CIMIP4, ID4, SMTN, FKBP9, RAB31, COL5A1, CNN3, AURKB, FANCL, NHERF1, ACO1, TBC1D4, PLAT, SLC17A4, LRRIQ1, POLQ, CPT2, SCRIB, TMEM82, CATSPER2, TMTC2, BANF1, TOPBP1, CDC14A, TOP2A, MAPK15, CYP26B1, CENPH, DNAI3, EDNRA, PLD2, CBX2, LENG1, RPSA, LRRC36, EFNA4, GTSE1, SMC4, PLAG1, GLI1, RAB32, TTF2, ADRA2B, SLC25A13, KCNJ15, DEPDC1, RAD54B, CCNB3, ASCL2, NDC1, TNFSF8, TEX30, TIMM21, FAT1, H3C4, TNFRSF14, STOX1, VCAM1, ZWILCH, CLSPN, HSD17B8, TTC28, NCAPD2, DDX11, DPY19L4, CIMIP2A, EPCIP, PGF, SOX6, AGER, UGDH, ACTL6A, RBMS2, PLD1, FGFBP3, SULF2, GTPBP10, TJP3, MYOM3, H4C8, POLE3, EIF1AY, OLFML2A, DDT, C1orf146, HAPLN3, HJURP, ERI2, PLPP3, CFAP43, SEPTIN11, CENPI, MMD2, ZNF768, PPP1R14C, SDC1, BIRC5, PAX4, EPHA3, SALL1, CYBRD1, PDE6A, MCM10, ANXA2, ECM2, H3C2, LAMB2, KRT20, E2F1, DRC7, PLEKHA7, NDC80, TNFAIP6, ZNRF4, GINS1, WNT7A, PRR11, LSM2, MCM9, MGST1, GNA13, NUDT1, RFX3, NEK3, METRN, BUB1, CCNF, CD109, GRHL2, CHST7, FAM221A, BORA, SLC15A2, SERTAD3, ATP13A4, FANCI, GPER1, SALL3, PRELID2, H3C11, MYBL2, TSPAN18, PCLAF, UBXN10, GLO1, KIF18A, TCF7L2, MYO15A, DRC10, GSDMA, CERCAM, C22orf15, MT-CO2, GLB1L, DPEP1, MAPKAPK2, RIIAD1, QSER1, SLC22A7, AVIL, AP1M2, TPMT, GIPC2, UNC119B, TIMP1, NWD1, RPP30, ROR2, ELOVL2, MASTL, CENPU, MIX23, POLD2, FHL5, H4C16, ERH, PLEK2, CENPQ, CALML4, FOXB1, NDRG2, PBXIP1, H3C1, CFAP141, KDELR3, PSAT1, HES5, RFC3, IGFBP2, P4HA3, C1orf53, AK2, FAM217A, SLC25A18, DNAAF3, PPL, SMO, ITGAX, TPH1, ACOT2, RASGRP4, SEMA6A, E2F2, OR51D1, EXOC3L1, CYP4F3, UHRF1, H2AC17, KATNAL2, HOPX, ACTBL2, RPS20, SH2D4A, WNT7B, WDR90, ZNF408, ATP7B, ABHD4, SOX2, SETDB2, CYP39A1, KLRG1, EEF1D, PRDM6, MELK, LIPE, DZIP1L, NKAIN4, ADGRG1, GPRC6A, CCDC150, LMCD1, MACC1, FREM1, SCUBE2, NCAPH, TUBE1, ZNF385C, CENPM, TOPAZ1, PIPOX, AXL, MT-ND4L, SIX5, FAM216B, CLDN19, ECSCR, ADAM30, HES1, ADA, DPY19L3, ABCG8, FGA, NQO1, JAM2, IGF2BP3, VWA7, TMPO, RPS24, RRM2, HELLS, FOXJ1, DEPDC1B, MGME1, H2AC11, DSN1, CGA, HEY1, CLHC1, CPNE3, TIMP3, IHO1, GPR156, TRIP13, HYAL2, EFEMP2, ZFAND4, RPL39, EFCAB11, VCAN, LHX5, FJX1, NEK2, SMAD5, TSTD1, ACSBG1, PRDM13, ARHGEF39, PLK1, ELOVL3, FGF6, CLIC1, SLC2A10, EXO1, PLEKHF2, CDK6, MCM4, ESPL1, PODNL1, UBE2C, CHEK2, TRIM60, CCDC138, BCL2, MATN3, MRC2, PCDHGC3, ZBTB5, MSN, SRSF3, MAMDC4, TIMP4, CLRN1, SLC17A2, PIH1D2, CDCA7, FABP7, KCNJ16, PTGR1, DBI, EGF, GPAM, MEST, KLHL25, NUSAP1, CIMAP2, LSM5, WWTR1, GRB10, CFAP65, CFAP44, COL8A2, CEP57, OGFOD3, KIF20B, SLC44A4, KLF15, NLRP6, TRIB2, OR1Q1, RAG1, CNTRL, CYP11B2, DUOX2, MIS18BP1, VGLL3, BOC, CD9, ZBTB39, NPEPL1, PAWR, GDPD2, FANCC, ARSI, WDR62, CCDC90B, HSD17B10, AOC3, SCNN1G, PDLIM5, MTMR10, TOM1L1, HVCN1, TSACC, SMAD6, CLXN, B3GNT4, POC1A, MT-ND4, TCEAL8, RANBP1, NAT1, ADAM8, TEKT1, LSM6, F2RL3, SCN4A, NRM, OR7A5, HUS1, ADHFE1, GCM1, ECI2, MMP15, RHOC, CNIH4, FERMT1, WFDC5, UTS2R, H2AC16, TRIM31, ZFP69, SCRN2, LHFPL6, STPG1, CAD, CNTROB, PHACTR4, CPA3, MMP14, NEK8, CCDC3, RAD18, MCM8, BDH2, ASPM, DHRS4, NR2F1, NOTCH2, CDC6, MIA, SNAP23, DSC2, GPX7, PDLIM4, STX19, ARHGEF26, ECT2, DYTN, CATSPERD, KIF27, CEP152, LRFN1, NXN, H2BC11, CCN4, DRAXIN, GDF6, ZNF474, RCBTB2, MED18, LRAT, RAD54L, SEPHS1, LGALS3, IRS1, SFRP2, APOL6, BARHL1, GLIS3, GK5, SLA2, MFGE8, KIF11, GCSH, SPC24, H2AC12, IQUB, FAM47E, NEUROG1, ARL6IP6, KNTC1, ASRGL1, MMS22L, SRPX, SERPINE2, HPSE, MT-ND3, NOC3L, ECHS1, LPAR4, COL22A1, RARA, H1-10, FLNC, AKAP14, PROM1, PSRC1, CA13, PPIB, FREM2, NUDT15, BBS12, HS3ST3B1, CCNA2, METTL24, FANCB, VPS37B, H2AC1, C1RL, POLD1, CCND3, FGF19, PROB1, VEGFC, DCST1, E2F7, KIF2C, RND3, RHO, BRIP1, H1-0, MEX3A, KIAA2012, SLC39A1, H2AX, MRGBP, VANGL2, H2AZ1, NINL, RDH8, CDKN2C, FAM181A, DSCC1, CTNNA1, GHRHR, DIO1, REG3A, RHPN1, BRCA1, H3C8, IMPA2, SLC34A3, H2AC4, FZD1, FEN1, TCTN2, BNC1, CIMIP6, ID3, LRP5, MKI67, SPDEF, ALDH7A1, EDNRB, EPB41L5, TGIF2, AK3, COL9A2, PRDX4, KNSTRN, RFX4, CCDC125, HADH, CFAP100, GNAT1, XIRP1, CTDSP2, DCTPP1, RPA3, LPCAT1, ZNF219, PSPH, NKX6-1, RPS18, TTC32, SPATA17, MPST, FBXL7, QKI, ESCO2, SHC3, IQGAP3, BCL2L12, DNAI7, NEK6, CDC25C, CHLSN, ETV4, CDC45, FGR, RPLP2, RPA2, ADTRP, DENND2A, MAP7D3, CDK5RAP2, ZP1, CEP192, NOXA1, SETBP1, F2R, DCHS1, CDK2AP1, TMPRSS5, STBD1, PYGL, SPAG5, SKA2, FGD6, FSBP, PTCH1, TMEM218, FAM227B, H4C6, ARHGAP11A, RAD51B, HEY2, PYCR1, RPL23, POLA2, CDC20, POGLUT2, TMEM47, CD300LF, CCDC40, XCR1, H2AC20, DMRT2, TEKT3, SLC23A1, TRIM59, COL4A4, DNAJB13, H2BC18, GRTP1, TENM3, H3C15, NFIA, SUV39H2, WDR89, CCT6B, PPIC, ADGRV1, KATNBL1, SHH, NFATC4, PARD3B, ARHGEF6, KIF7, FIRRM, POPDC1, SLC17A3, SEPTIN9, PAX3, IRX3, DKK1, TRPM6, NOTCH3, KRT28, TSPAN11, LRIG3, ABCC12, ANKEF1, LRIG1, ITGA5, CR2, LRRC17, KCNE5, NYNRIN, IL12RB2, FZD7, CDC42EP1, MUTYH, NT5DC2, GPR137B, EXT1, REEP3, CCDC14, VEPH1, CDK4, TYMS, VSX2, PXDC1, TEKT4, LAMB3, GAL3ST4, PXMP2, PNLIPRP1, POLE, IGDCC3, HOGA1, SLC14A1, PFKFB1, CPXM1, SKA1, CCR8, ZNF212, GALNT4, CD1D, RACGAP1, VIT, GRK1, TIMELESS, MCM6, FZD10, CLDN1, SYPL2, HEATR9, EIF2AK2, PRSS35, EVX1, NEDD1, SKP2, HES7, PDGFRL, CDH23, MTBP, SMOC1, HOMER3, RNF148, NDP, VPS72, RCCD1, IRX1, CFAP95, PLOD1, PLXNB2, FCGBP, NFKBIE, PIM1, HYAL1, GLIPR1L2, IQCK, SLC6A9, KRT81, MT-CO1, IFT70A, C18orf54, RHBDL3, EGFR, MCM2, FMO4, BMPR1A, ARHGEF40, PALD1, SERPINH1, LRP2, HECTD2, SGCG, SMPDL3A, AKR1B10, TP53I13, LOXL4, CDO1, STON2, PTBP1, WDPCP, HMMR, TREML2, MNS1, SOX9, CA3, RACK1, CPAP, CCNB2, SPATA13, ANO1, FCRL5, CKS1B, PTCH2, CDK1, BUB1B, STEAP1, CYP4F11, RAP2C, TRAF1, SLC2A4, CNN1, CFAP52, REST, ZNF521, OIP5, SPACA9, FBXW10, PTPN13, HEPACAM2, KIF15, TEAD1, CDCA4, P2RX5, RP2, TMEM98, SHISA3, PAX6, B3GNT8, RASSF4, TGIF1, DNAJC24, MAP3K19, ZNF595, ALPL, DCTD, KPNA2, PAMR1, CDCA2, CEP72, PTPRH, AGRN, UNC13D, GPR20, TCF19, CAPSL, KRT79, ATP1B4, SCN11A, PEX11G, RTKN2, OAT, FNDC7, HEPACAM, TWIST2, UBE2L6, IGF2BP2, SEMA3B, USP1, DTX4, CCDC146, SERPINA11, SPATA24, G2E3, LFNG, H3C13, SZRD1, ASF1A, MYH1, ECRG4, RAD51, PKD2L1, TEAD2, DDIAS, SPIDR, ARVCF, LRRC56, ABTB2, DTL, AFAP1L2, POFUT1, AHRR, WWC1, E2F8, H3C10, NIBAN3, RNF122, ANKRD7, DNAJC9, TTPA, GYPC, ENKUR, XYLT1, CENPE, SLIT1, GREB1L, CYP24A1, CPLX4, CIMIP2B, PLA2G3, LIG1, RIBC2, VGLL4, POLA1, WNT5B, SAPCD2, SHMT1, RAB38, SPON1, RHOQ, POU3F4, C22orf23, TMPRSS4, ZFP36L1, CD36, PBK, RCN3, CCDC15, MIIP, TDRD1, ORMDL1, ID1, PAK4, H3C12, SIVA1, SOX1, H4C1, TIPIN, PTX3, GDF5, SOAT1, VRK2, SKA3, REG4, C10orf105, REP15, GSTK1, SPMAP2, RCC1, MCM3, TNNT3, FZD2, HAUS5, DAAM2, DLGAP5, CCR2, RBM46, SH3PXD2B, NUP160, CTBS, MEFV, GEN1, WDR38, HAS2, SAXO6, HJV, BBOX1, OCA2, KIRREL2, CASP6, DNPH1, INHBB, CFAP184, TRPA1, PALLD, SS18, TUBA1C, SREBF1, SHCBP1, APLF, BCHE, CCDC89, MDK, SOCS6, BTLA, TECRL, TMEM97, PI4K2B, SOX13, DNAAF19, ZFYVE21, ZNF217, HK2, EPHB2, DMRTA2, FOXN1, PIF1, ADAT3, CACNA2D4, ANKLE1, HMGB2, CEP128, CFAP126, OTX2, GMNC, CLEC3B, NOS1, SFRP1, UXT, MXD3, KDM3A, PRKD3, MEGF6, ERF, PLCE1, PLEKHG2, HEPH, SPC25, PLK4, GAS2L3, SPEF2, TRPV5, PTPRZ1, DNALI1, CECR2, ETAA1, INCENP, XRCC2, AGPAT2, APOH, C7orf57, TNXB, EZH2, OR2F1, SLC30A8, TSPAN14, DHFR, VEZF1, FBXO5, H2BC14, MTFR2, AMELY, ODAD1, H2AC7, TRIP6, PKN3, GLB1L2, TAL2, TOP3A, MYOM2, CNTFR, PTGIS, H4C15, PLSCR1, TULP3, SACK1B, APOOL, MMP11, TTYH1, FOXM1, SHQ1, UPP1, SLITRK2, UBALD2, MOK, RAVER2, KLB, KIF23, TK1, SLC45A2, MAML1, ERBB2, CARD11, RAN, DOCK1, CDK2, SFRP5, MT-CYB, CMTM3, TLCD2, MROH9, PAG1, CCDC34, FBP2, PEA15, PRC1, THG1L, MT-ND6, TACC3, LRRC42, SMC2, TMEM139, SLC6A11, FBLN2, TEAD3, C2orf72, MYH15, PDIA4, MTAP, CHAF1B, FSHB, GINS3, SLC2A9, ALDH16A1, WEE1, ZNF22, LRP2BP, SPAG8, P2RX2, CFAP53, CRB2, IDH1, RPS10, CKAP2L, BHLHE23, RASSF10, NKX2-4, SNCAIP, LIN9, WLS, ZNF24, TMEM184A, CDCA8, CCDC157, NEMP1, SPATA6, RASEF, SFRP4, GOLM1, AGXT2, GULP1, ANTXR1, NCAPG2, YAP1, GALNT10, DIPK1C, ZBTB42, TRIP10, LIPG, EVA1C, GPR179, GPX8, DYNLRB2, GLDC, ENKD1, KIF6, ZFP42, GOLIM4, EPHB1, NUDCD2, ATAD2, DPEP3, ZNF35, LRGUK, TRIM47, SPIN4, PRIM2, PGBD1, NKX2-8, LRRN1, IGF2BP1, DENND2B, POC1B, PNRC2, LRRC34, SUCLG2, H2AC21, TMED1, SAP30, ENPP3, KIF24, PCDHGA11, C9orf50, TSPO2, CELSR1, CCDC61, NOP9, RSPH6A, FZD9, CCHCR1, MSI1, ST14, TFAP2D, THBS3, NPM1, JAG1, EME1, SCN10A, MUC5B, AIF1L, MIS18A, KCNQ4, NEK5, CENPL, DAPK3, ACSM2A, C1orf198, NUAK2, DTYMK, GPAT2, A1BG, ZCCHC24, H4C14, VGLL2, DUT, PCNA, SOX21, B9D1, RRM1, CHEK1, ZSCAN25, MT-ND5, MCM5, DNAI1, CASQ1, FABP5, TLR9, ZNRF3, PACSIN3, CENPW, TNNI3, GOT1L1, GLI2, CCND2, DNASE1L2, FANCD2, OARD1, LMNB1, AFF1, STPG2, NECTIN2, ITPRIPL1, SEMA5B, SERPINB5, GNAI3, PI15, LRR1, ERICH2, CCDC18, CHAF1A, ITGB5, SFXN2, MND1, KYAT3, WRAP53, LOXL3, FAM167A, ICOS, MEI1, RDM1, NXT1, NTN1, BARHL2, AARD, PAICS, MLF1, RNF180, IL17RD, FGFR1, CDCA7L, GLYCTK, CASKIN2, PARD6B, CHMP4C, ZCCHC3, FST, SLC5A9, MYO6, MSX2, ACAA2, GMNN, SKAP2, TXN, TAF6L, TTC23, PLCD4, WNT5A, ACSS1, TNFAIP8, FKBP10, CROT, FOXD4, MARCHF10, CRIPTO, CORIN, CEP89, NDE1, OPN1SW, MT-ATP6, H4C12, DBF4, FBXW8, CENPT, NR4A3, LHX4, COL2A1, H4C11, HAUS3, ITGB3BP, MYH8, CDCA3, RABL3, PARPBP, AURKA, HDAC1, NEIL3, KCNN4, GJC1, ADGRG6, EPB42, H3C6, GPSM2, AJUBA, PHF21B, EGLN3, SPTA1, NOTCH1, ELK3, MYOZ3, RAB13, SPARC, RECQL4, NRARP, SLIT2, CCDC60, PPP1R3C, MT-ND1, CENPF, TCF3, TSPAN6, CCDC102A, SLC30A2, XIRP2, KIF18B, CHD1L, CEP55, NHLH1, KCNV2, SLC1A3, CDC25B, LAX1, GPC4, SLC39A8, SHMT2, TREH, SLC10A6, MDFI, ATP6V0A4, ADAMTS7, SLC43A1, DAP, DRC9, PAPLN, SCRG1, EPB41L4A, MYLK4, PDPN, MFAP2

Column: 41380_2022_1621_MOESM2_ESM.xlsx-S1-gene_sets-Serotonergic_Neuron
Caption: All **1**  Supplementary tables
Genes (1599): L3HYPDH, ASIC2, FBXO42, PRRG3, NANOS1, CC2D1A, GMIP, TMEM114, PLXNA1, POLM, UNC45A, CITED1, FKBP5, MROH7, ZBTB10, C8orf58, METTL13, DMC1, DOC2A, STBD1, OTP, ID4, SYPL2, OAS3, LNPK, CD70, FRYL, CCT4, NOL9, RPS6KA2, FBRSL1, ADGRA3, CACNA1A, C11orf58, PCDH19, RPUSD2, MAP2K6, ZFP41, USP42, RASSF8, PRPSAP1, CSNK1E, RAB40C, SUGP2, TSN, ACACA, TRAF4, IL17RD, ZBTB37, FMO4, AMER1, MAP6, TCEAL7, ZBTB8B, TBCA, ACVR2A, PKHD1, YEATS4, NIBAN3, CDYL2, SPAST, NIPSNAP3A, SFRP1, MOSPD2, CHST6, RCOR2, TICRR, FGF18, SLC17A8, PPP3R2, CCR10, PSMB6, TRIM35, NOB1, SLC12A8, EXOC2, MKRN1, HEPACAM2, AADAT, SHTN1, ZBTB41, KCNE3, ZNF25, PDZD4, GRIK2, ZFP2, MYH7, ATAT1, ZNF428, ARHGAP12, GALNTL6, PCDHB7, GPC2, LMNB1, BTF3, NDN, SMARCA1, TMEM200A, RBFOX2, IKZF4, KRT8, DNAJC12, ZNRF2, KCTD4, SLCO3A1, PCDHGC3, COPS3, UBIAD1, CPNE1, TAF1C, TUBB3, ADCK5, PSMF1, SEC11A, RASGRP2, PRR7, DDX39A, TET1, TACSTD2, GIPC2, PCDHA12, SDAD1, TATDN1, OR2V1, TTLL9, PDCL3, B3GNT7, MMP24, BBC3, RUNDC3B, MAPK1IP1L, ANKRD55, FANCB, EPPK1, SANBR, DPYSL3, PCDHGC4, DPF1, DAAM1, SLC39A6, PRPF38A, SRBD1, UPK1B, IGSF9, CTC1, RBMX, DAPK3, ZDBF2, ANKRD52, TUBB2B, TMEM145, GYG1, CCDC15, AMT, ZKSCAN5, RBM18, DHX29, MYOM3, ADAM19, TRAFD1, LONRF3, XPO5, RACK1, CHAMP1, DHRS13, XRRA1, TUBA1A, SPMAP2L, NUDT15, OR51I1, ERN2, POLR2I, RAC3, GPSM1, NREP, SLC10A4, EP400, CXADR, MVK, VIPR2, PPP2R2B, FGA, NT5C3B, MACROH2A2, FAM149B1, CPA3, RIMKLA, CADM3, TP53TG5, CCDC177, METTL16, KIF21B, CLEC5A, PIGX, CD274, MDC1, COMMD7, MT-ND5, RTBDN, WDR74, RCAN3, PDIA5, ANKRD1, SRGAP1, COA4, SLC6A4, ZNF618, MMP16, CEP78, SLC6A14, ZMYND15, UNC119B, MEX3D, BTBD7, KIF26B, SLC18A1, C1QTNF2, GGA2, TMEM238, H2AC25, RPS6KA3, PRRG2, SDCBP2, CIMIP2A, DCHS1, HECW1, FCGBP, DACH2, ANO9, UBE2D1, STAU1, VBP1, NMBR, UTP18, LRRC39, F7, CDKN2D, PURG, C1D, ZDHHC16, APOA1, RAD17, DCC, ADRA1B, ALG9, ANAPC5, ABHD11, TMCO5A, BASP1, RPUSD4, PBX3, CABP5, ADAMTS7, C3orf62, ACD, CMKLR2, IDH1, PSME1, MEX3A, BZW1, PRKAR2B, DPF3, TNFSF13B, TMEFF1, SHISA2, WFIKKN2, HNF4G, ZBTB21, UBFD1, COQ6, MIS18A, MED11, HYCC1, GPRASP3, JUP, FBXL19, TTLL12, FNIP2, WSB2, PSD, ZNF496, OTULIN, STX7, FBXL7, PHF7, METTL22, CAGE1, DEF6, MYCBP, EFCAB12, PCNX3, SYCE2, ZNF791, RNF10, CUEDC1, SELE, VASH1, NWD2, STARD13, ZNF3, KDM2B, DOK3, GCH1, USP22, L3MBTL4, NIP7, ITGA2B, PTOV1, PATE2, TSG101, GPR39, TMPRSS9, DGAT1, ADNP, ZNF623, RAB11A, BEX4, GADL1, FREY1, NSD2, IFNGR2, VSTM5, MTERF4, BPIFB1, SH3GLB1, NLN, NSUN5, MKRN3, PTPN7, PCDHAC1, DOCK7, SMARCAD1, GABPB1, CIMIP2B, PTPRQ, GRM4, ZNF665, PABPC5, ZCCHC12, ZC3HC1, ZNF711, BLTP3A, AIRE, VASH2, HIC2, MCMDC2, ANKRD44, GNG4, RAB25, TRIM67, SUMO2, VGLL2, DNAH11, MAPKAPK3, POP7, MT-ND1, FIG4, MYCL, ARF4, SLC27A3, CCDC159, ZNF575, TCAF1, VCPKMT, PUS1, XPNPEP1, EIF4G2, CDH2, QPRT, NR2F2, UBXN7, RASAL3, PPP2R1B, CAMK1G, HLA-DQA1, HDDC2, ZNF669, HEATR6, AGER, KLF8, KCNK10, PGAP1, SH3BP5, CGN, ZNF717, CDKN2AIP, NIT2, PGAP4, BCDIN3D, IFT81, WDR6, C8G, ZC4H2, PEG3, ZNF383, AAGAB, TRMT44, IRAK4, SLC18A2, ZNF471, EIF2D, SLC16A10, CKLF, ZSCAN21, MKRN2, PTBP2, APBB2, FOXA1, SH2D4B, UBAP2, DCAKD, NUP210L, SHC2, ZNF691, MRPL54, ZNF689, SBSPON, NKAIN1, PCDHA6, CCDC184, RPS17, UBE3D, LSM11, MASP2, ADSL, KDM4B, MORC1, ZNF93, PRKRIP1, FDFT1, FERMT1, MAP2, ANO6, PANX1, SNRPB2, ZMIZ1, PDRG1, TIMM17B, ST6GAL2, OXSR1, RBM4B, BBS12, ARTN, DCAF4, CTTN, GPAT2, P2RX2, STMN1, CPA4, SCYL2, ZFP37, IGFLR1, AFMID, FRMD7, HMX3, NUBP1, SMURF1, BICDL1, ZC3HAV1L, PRR5, FAXC, TAL1, ADRA2A, ASIC1, FAM193A, CHMP6, BLOC1S2, SGCD, AFAP1, SETD6, OPTC, NAPSA, PFKFB1, DPYSL2, ELP4, CFL2, ZNRF1, NYAP1, FBLN7, TMEM202, NOC4L, GINS1, HTR1A, ADAT2, MEX3B, HCK, SAE1, SFMBT2, HPF1, LATS1, EPHB2, B4GALT5, CCSER1, TIMCC, CAPN6, PPIP5K2, MAPRE1, DPYSL4, MAGEH1, STAM2, SEPTIN5, FAM124A, MAGED2, NRP2, ZFP90, DDAH2, DIS3L2, ENOX2, MAP3K14, PTRHD1, PLVAP, SDC3, USP10, ELOVL2, HTR6, CDR2, ZBTB12, YDJC, PKD1L3, C5orf47, TPD52L1, AGAP1, CCDC70, PIGR, SLC43A1, ATG12, KLHDC8B, ESRP1, BIVM, NFE2L3, NSDHL, LIPT2, ZNF354B, MT-CYB, PAPLN, TRUB1, CORO6, KIAA1549, BAX, ACTL6B, PSME2, PFDN4, PROCA1, PMVK, ARK2C, USP29, PPM1G, MEOX1, PABPC4, PAQR3, SLC22A4, SPATA7, TDRD3, FDPS, SCML4, AIFM2, HACD1, KCNH4, HLA-DMA, RUFY3, MT-CO2, LIMK2, LSM5, CDH22, CAMSAP3, KCTD5, LRGUK, RALYL, TRERF1, STMND1, BACH2, B4GALT2, GFER, DCTD, CRMP1, MORC2, SLC4A11, LRCH3, EXOC3L4, AKAP12, NUCB2, FEM1C, PRMT2, GRPEL2, ZFPM1, KCP, GTF2E2, RPL30, DPYSL5, DDX19A, LTBP2, C8orf88, HHIPL2, CACNA1H, MCMBP, PDE7A, CNTFR, NCKAP5, GATA3, TGFBR1, WDR93, SPMIP4, PALM2AKAP2, ICA1L, GLB1L, TP53BP1, BZW2, BEND5, SPDYA, PDCL, OSBPL5, VMA22, TONSL, ATP8A2, LHPP, DNPEP, MET, XRCC4, UCHL3, FAM171A2, NT5C1B, NYX, ANG, CCAR2, ACLY, C17orf100, CARD11, LARS1, PHF2, ERH, ARMCX6, RUNX3, AHR, MCM6, ARRDC1, NECAB2, PDSS2, EEF1E1, NXPH4, ZNF512, HSD17B1, CYP4X1, PLGRKT, SIAH1, ITGB1BP2, KCNK9, RIOX1, PCGF2, QTRT1, MVD, FSD2, IRS1, SLC67A2, MAB21L1, BEND4, SH2D1A, TRIM10, XPR1, DMRTB1, PNLDC1, PIH1D1, TFR2, POLR2K, MAPT, GMPR2, NIPA1, ARHGAP24, SIGLEC9, FSCN1, BOK, INO80C, ZMYND19, LIN7C, FARP1, TBC1D10C, ASB5, NSMCE1, SURF6, CSNK1D, LCORL, KIF2A, FAM89B, CCDC120, APAF1, SEMA4B, TPBG, SEZ6, RSBN1, GZMM, KLF7, SEC61A1, HSF2BP, LIMK1, KHDRBS1, ZNF786, OSBPL10, VWCE, LSM12, ASCL2, RASSF7, MOSPD3, TRIP6, S1PR2, ANKRD13B, GALNS, PACS1, ZNF8, STAG3, CD276, ADAMTS19, NFYA, HSPBAP1, CDKN3, PDZRN4, BAHCC1, HNRNPAB, PKLR, GLRA2, EEF1B2, CHRM2, LPAR2, SOX14, MAGEE2, CCDC66, GABRR2, USP27X, HBQ1, ZNF558, TFPT, AGRN, DDX59, SNRPA1, ZNF292, THOC3, SESTD1, RPA3, ALG2, MUC2, RPS6KA6, POU2F2, GFRA1, PAK6, MBLAC1, KIDINS220, IKZF2, SEMA4A, ERC2, CFDP1, PLEKHG4, C1orf52, RPL32, RGS3, TPH2, STMN2, RNASE6, ERCC8, JAK2, SBK1, MLLT11, COL8A1, TSSK4, RGS19, AMER3, RRAS2, MYZAP, LDOC1, WSB1, TCEANC2, MGME1, MGAT4C, FAM219A, STRADA, C1QTNF3, H3C15, CCDC6, GATA2, BID, HCRTR1, TUFT1, SORCS3, ASXL3, ACKR1, NANS, RNF2, ZNF879, NF2, GEN1, SRSF3, OXSM, MUC5AC, TNPO1, PRRT4, REP15, FAM184A, MTHFD2, GDPD3, PIGL, ZBTB3, ZNF324, RIMKLB, STC2, SPATA9, LRP8, PCDHAC2, SLC35B3, ZC3H8, NYNRIN, DCPS, JAG2, SCN9A, ZNF395, AKT1, APRT, TBKBP1, GAP43, DCAF15, SYT9, ANKRD13D, MARCHF9, L3MBTL3, FHOD3, RBM45, ZFP82, RUFY4, B3GNT5, TXNRD3, SVBP, GPR173, MFAP3, SLC22A3, TIGD3, CTNNA2, IGSF10, ZFHX4, CEP85, RHEBL1, ARVCF, MIB1, NPAS3, CRY1, SLC30A7, LRRC3, INPP5F, GARNL3, LRCH2, NHSL3, DKKL1, DUSP18, GPR107, KIF16B, NT5C2, TUBB2A, TUBA1B, CENPT, SAMD14, CTHRC1, MAP3K2, RBPJL, SORCS1, PDPR, ANKS1A, MAGOH, COG6, ZNF385C, ZNF784, SNX8, ELAVL2, SNX15, ERCC6L, KCNB2, RAB33A, GNG10, SLC25A32, KCNK4, SNX4, MLX, DCTPP1, RBM41, HAUS7, EPHA8, ACTG1, GPRIN1, PRKRA, GTPBP1, KIAA1328, NAA11, CRB1, KDM8, NEGR1, IGLON5, NSG2, DSC2, CAPZA1, DCUN1D3, LRRC28, FAT2, FARSA, DMRT2, DTX2, ACCS, ACBD7, PKDCC, PXYLP1, FXN, FZR1, DICER1, WBP1, MT-ND4L, MICU2, MT-ND4, FER1L5, DUSP26, POGK, DDX27, FANCF, ZNF174, MICALL2, RNF19B, NKAP, TVP23A, GPC3, DGKK, FRMD3, MRS2, ESM1, CIAPIN1, MT-CO1, NTRK1, CEP170, GAB2, TMEM200C, TECRL, CDIN1, PLA2G6, GTF3C5, ATP5IF1, ZNF358, ST6GALNAC4, RALY, CORO1C, ZIK1, HIRA, JADE3, CBX3, DOK4, PRMT7, ZFP57, RPL35, IGSF3, L1CAM, H2BC5, STRA6, MEIS3, ZNF319, REEP1, MNT, JAKMIP2, LRRC49, PAK5, ZBTB8A, EIF4A1, JARID2, PRKCD, SPP2, SLCO5A1, LY6H, RAD51B, PLIN5, PCDHB12, DACH1, SHOX2, LEPROT, ARG2, EIF3L, CATSPERD, ETNK2, MAOA, LRRC59, YBX1, PLPPR1, MAP3K15, ERICH5, METTL17, TTC4, TMEM263, TRIM27, SPMAP1, ZHX2, MYO18B, BLCAP, ARHGAP28, TMEM35A, CBLN4, POLH, ALDH1A3, NOL12, TES, ANKRA2, TSPAN6, DEAF1, SH3KBP1, GTF3C4, SH3PXD2B, CCDC73, HNRNPH3, C2CD4D, TPGS2, INSYN2A, DCX, ST8SIA4, ARMC6, RWDD3, CALCR, SNRPD3, CACNA1S, GFOD2, INSYN2B, BUB3, CLMP, ZNF518B, PARP11, FAM228A, GPR45, PLPPR3, RAD54L2, NT5C3A, GPR63, CCDC116, TAB3, ACVR2B, PYCR1, EXO5, PLEKHA8, WNK3, RAPH1, PGLS, GALNT3, FAAP100, PCBP4, PKN1, TMEM269, BCO1, LAT2, GDAP1L1, VOPP1, FEM1B, TMEM40, KIF27, LPCAT1, JPH4, TRMT10B, AOAH, RND3, ZNF518A, PARP16, NUDT3, ILF2, MARK1, MORN4, BOD1, GCHFR, DUT, DSN1, RABL3, PCDHB11, GTF2H3, TRIM62, SLC29A3, GLIPR2, TTC9C, TARBP2, NUP153, NAIF1, KCTD2, NECTIN2, KLF6, MAGEB16, VTA1, SLC12A3, HSDL1, CDH13, FAM117B, NTN3, AACS, AMN1, SEMA6C, CHGB, VANGL2, TYMP, IFNE, PHF6, TRIB2, PTPRM, ST8SIA1, TUBB, MT-ND2, SEC14L3, LRRC75A, DTX1, TAB1, PLPP2, PCDHGA8, GPR68, AEN, JMJD6, UCK1, PREP, TRIB3, ZNF804B, STMN3, GDF6, CEP72, LRP2BP, TRIM46, RNF24, PDE12, CIB2, CCDC170, CYP51A1, TMEM120A, CDK20, SOX4, MAP3K9, ZNF639, HOXB8, TRIM15, DSEL, FSD1, SNRPD1, DDA1, SPEN, TNFRSF4, PGM3, FABP5, ASH2L, EN2, ZNF248, ZNF597, EDARADD, RBAK, CELF5, RAB3D, SH2B2, VPS26B, STK36, MAOB, TRMU, NUDT6, THTPA, CKAP4, PCDHB2, SH3YL1, RNF182, DUSP4, GFPT1, DEDD, SLAIN2, SLX4IP, ICA1, HMGCS1, RBMX2, STOX2, MT-ND3, TMEM236, TTYH3, ZBTB5, DTX4, NOL4L, GTPBP8, CARHSP1, ARHGEF15, TOX, REXO1, GAB3, PPP1R8, ZFP42, SEC14L4, NT5DC2, CUL7, ATP4A, ACO1, GRIN3B, STRIP1, LYPD6B, PRRC2B, PSMA7, PPP1R26, ATP8B3, VSIG8, SPRYD4, LAMC2, SPSB4, SGCZ, STK32B, TRPV6, FAM227A, GPALPP1, FBLIM1, GRIP2, TYK2, CYP4F3, TRAF3, NFIL3, GPC1, EGF, H3-5, HMGCLL1, PLEKHA7, TRIM36, ACER1, TFAP2B, GNG2, TLCD3B, RFX8, PYGL, FBXL12, TMEM150B, ZNF613, ERC1, MOB3A, STMN4, FSBP, FYN, ZNF697, ARL10, CACHD1, GUCY2F, BROX, SGTA, STAR, SHD, TCF23, TBC1D23, LFNG, SLC38A4, TRPC7, TTF2, DHX57, BFSP1, DDAH1, AGO1, UCHL1, SOX12, DMBT1, UBE2E3, HIF3A, HMX2, PCSK5, FBXW9, LZIC, SS18L1, ELFN2, MRRF, GPN1, ELP6, DNAJC2, ZNF436, SPEF1, AP1G2, HS6ST3, BRD3, RNF187, EID2B, XRCC2, CTTNBP2NL, CERS5, MARCHF1, PCDHA5, ZNF354C, MGAT4B, COX19, DRAXIN, RBM12, PALM, MPZL1, FBL, RNF138, MVB12B, SEMA4G, MLPH, RIC8A, NOVA2, ARHGEF16, SLC29A4, GPR153, ACOT12, ZSWIM3, RPLP0, LYPLAL1, ELAVL3, MAP4K4, SMAD1, METTL25, CRYBA2, DDI2, CCDC112, PALM3, NRAP, CTU1, LYPD1, RNF114, HS6ST2, ABLIM3, BAZ2B, C14orf180, ZNF726, SPOCK3, PCDHA2, SEMA4C, AIMP2, ZNF512B, ZNF536, WDR5, KDM1A, SPRED3, DBNDD1, FAM107B, ERCC2, ITPRIPL1, MYL11, SYN3, GTF3C6, TACO1, OBI1, ANKRD66, PRR3, RANBP6, TDRD1, TCEANC, PPP1R14B, PARD6G, MOV10L1, MYT1, ZDHHC18, NR2F6, JAZF1, CFAP184, SMPD3, FSIP1, PAFAH1B3, RNF152, DDX51, DCAF12, DZIP1, DUSP12, ARMC2, NELFB, PFKFB3, IRX1, TBCB, PRR18, PRDM4, ZNF446, EGLN2, HS3ST4, LDLRAD3, SNRPN, TLL1, PLAA, AMPD1, TRAM1L1, ABCA13, DDC, CCNA1, ORC6, PYGO1, MDP1, HMGCR, HTR2B, CCDC61, RANBP17, SIKE1, SPG21, NEK3, ZNHIT6, HS3ST3B1, TOP2B, NPFFR1, CISH, INO80E, RAB23, CCDC28B, GPR21, NMB, GPX7, OR5A1, FGD5, ZNF48, TFAP4, RDH11, B4GALT7, RAVER1, ADAT3, PKIA, MOV10, GRM8, BCL2L15, VAV2, MLXIP, LRRC75B, ZNF250, OGFR, MAGEL2, ZNF2, SARM1, ITGA3, MAP4K1, CDH8, NUFIP1, CAPN7, SLC35D4, SNCAIP, PARD6B, HCRTR2, SSH2, LMX1B, TRPA1, EID1, CFAP57, ATAD5, MAP3K10, PCDH11X, NUP42, PI4K2B, TTLL1, SMIM17, SLC35D1, NCAM1, INA, THEM4, NSG1, CCT5, MTFR1, MT-ATP6, MCRS1, CHL1, ZNF202, GET1, RASA4, CASP3, TTC5, ALDH1L2, ENHO, NCOA5, ANKFY1, CPS1, ROR2, FADS3, ZNF511, MTCL2, PEG10, YKT6, ALG10, CDH26, NKIRAS2, UPRT, ST8SIA2, GNB4, PLXNC1, MTSS1, HCN3, RALA, RALB, MAPK6, RNASEL, KRT17, TNFRSF11B, MRGPRE, KIF3B, PRORP, PIGU, SOX11, NR2C1, SLC24A1, TP63, SOCS2, PCDHA13, CD79A, SOX1, HOOK2, KCNS2, FSCN2, ALG3, CDK8, GRIN2D, RPS19BP1, TXNDC5, TAMM41, CFAP58, FEV, LRR1, SRPRB, TBC1D22B, NXNL2, CNTNAP3, CYP2S1, EN1, LYSMD3, MRPS6, CERCAM, ZNF507, RB1, ELAVL4, FPR2, YPEL1, SCN3A, GAN, PPRC1, MATCAP1, SCG2, CDH4, EEF1G, RADX, WDR37, PIK3R5, FAM3C, FXYD6, FEZ2, PDZK1, SDSL, IFIH1, EFCAB7, REV3L, EFNA2, SLC35F5, GRIA4, ALAD, ODF4, TRIM28, PCDHA4, WDR86, RAB2B, SMAD2, PNMA5, COTL1, FXYD7, ZFAT, ZNF821, SAMD10, MARCKSL1, OTOR, BYSL, EXT2, LIN28B, EXD1, IMPG2, PTGER3, SCAMP1, FAM227B, FGF11, IL5RA, MAP1B, KIAA0930, RBL1, C15orf40, TLCD3A, DFFB, CBLN2, MECP2, LRRC34, IL33R, HDAC2, ZNF316, NYAP2, LRRC36, HMGN1, RPF2, CTNNBIP1, APC2, ZFHX3, SLC7A11, ZSWIM5, TRIM45, TRIM71, SH3BP2, LEMD2, HMGXB4, OFD1, KLF11, PLXNA3, CSDC2, MT-CO3, MTMR9, CMTR2, VMAC, MPP7, TUBB6, CMTM3, TEC, GPAT4, DUOX1, ZNF35, EXOSC10, ELF4, NNAT, MT-ND6, ZNF579, DLEC1, POLR1E
